Paper: PMC7653039 (part 1 of 2)
Source: Rummagene, which extracts columns of genes from supplementary tables. Genes are given as human symbols even where the study used another organism, and not in the table's order.

Column: 41598_2020_73885_MOESM5_ESM.xlsx-DE_miRNA_Targets_99th_Angus-Unnamed_1
Caption: Supplementary Information 5
Genes (704): ABCA3, ABCC6, ABHD14A-ACY1, ABHD3, ABL2, ACADM, ACAT2, ACTL10, ACTL8, ACVR1B, ACY1, ACYP2, ADAM7, ADCK2, ADI1, ADRA1A, AGBL3, AIFM1, AIG1, AKAIN1, ALDH3A2, ALKBH6, AMIGO2, AMZ2, ANAPC10, ANGPTL5, ANKRA2, ANO4, ANP32E, APEX1, AREG, ARGLU1, ARL6IP6, ARL8A, ARPC1A, ARPC5, ARPP21, ARR3, ASAH2B, ASF1B, ASNSD1, ATF1, ATOH7, ATP5IF1, ATP6V0D1, ATP8A1, ATPAF2, AUP1, AVP, AZGP1, B3GAT1, B4GALNT2, BBIP1, BCAP29, BCL10, BEAN1, BHLHE23, BICD1, BLOC1S4, BNIPL, BOD1, BRINP1, BRMS1L, BST1, BTF3L4, BTNL9, C11orf65, C12orf43, C14orf180, C17orf67, C1D, C1QBP, C1QL4, C4orf51, C5orf63, C6orf136, CA1, CACYBP, CADPS2, CALML3, CALML4, CASP12, CASP3, CASP9, CATSPER4, CAV3, CBX1, CCDC148, CCDC167, CCDC172, CCDC30, CCDC71, CCDC71L, CCDC73, CCDC85B, CCDC89, CCL4, CCL4L1, CCL4L2, CCL7, CCNB1, CCNE2, CCZ1, CD160, CD1A, CD300LF, CD300LG, CD44, CD63, CD99L2, CDA, CDC45, CDC7, CDCP1, CDK4, CENPW, CEP20, CES1, CETN3, CFAP20, CFAP418, CFAP68, CFL2, CHCHD1, CHCHD2, CHCHD7, CHORDC1, CHRNE, CHST11, CHST13, CHTOP, CHURC1, CIBAR1, CIMIP5, CKMT1B, CLCA4, CLDN16, CLDN7, CLEC10A, CLEC7A, CLK3, CLTA, CLTCL1, CMC4, CMTM2, CMTM5, CNN2, CNR1, CNTRL, COL8A1, COMMD6, COX17, COX20, COXFA4, CP, CREBZF, CREM, CRY1, CRYBG2, CSF3R, CSNK1E, CSNK2B, CT47A1, CT47B1, CTSZ, CTTN, CTU2, CXCL13, CXCL6, CXCL8, CXCL9, CYB5R4, CYP27A1, CYP3A5, CYTH1, DBNDD2, DCAF13, DCAF16, DCAKD, DCLRE1C, DDOST, DDX31, DDX39B, DDX43, DERL2, DIS3L2, DISC1, DMAC1, DNAJB11, DNAJC10, DNAL4, DOCK5, DOK5, DPH1, DPH7, DPYD, DRAM1, DSN1, DTD2, DTNBP1, DUSP3, DYNC2LI1, DYRK4, EEF1AKMT2, EEF1AKMT3, EEF1E1, EIF4EBP3, EIF5A, EIF5A2, ELK3, EMC4, ENOSF1, ENY2, EPGN, EPHA10, EPHX4, ERCC1, ERG28, ERN1, ESCO2, ETFRF1, EVA1A, EXOC8, FABP5, FAH, FAHD1, FAIM, FAM133B, FAM180A, FAM241A, FAM3B, FAM43B, FANCM, FARP1, FBN1, FBXO2, FBXO22, FBXO40, FCGR3A, FGF8, FGFBP2, FKBP2, FMR1, FMR1NB, FOS, FOXQ1, FRG1, FSHB, FTCDNL1, FUT6, FXYD2, FXYD6-FXYD2, GABRA2, GABRB1, GABRE, GADD45A, GALNTL6, GATA3, GEMIN6, GFRA4, GIMAP1, GLYAT, GNAZ, GORAB, GOSR2, GOT1, GPRC5B, GPX8, GRK4, GSTA3, GTF2F2, H1-2, H2AX, H2BC26, HAPLN1, HBS1L, HDGFL2, HEBP1, HEPACAM2, HES6, HIKESHI, HINT3, HMGN2, HNRNPA1, HNRNPL, HOXC10, HOXD8, HS2ST1, HSPBP1, HTR4, HTRA4, ID3, IDH3A, IFI35, IFNA4, IFRD2, IFT57, IGFL1, IGIP, IGSF6, IL15, IL17D, INIP, INO80E, INTS13, IQCC, IRF8, IRX2, ISCU, ISOC1, ITLN2, KCNMB4, KDELR1, KIF13A, KIF20A, KLHDC9, KLK13, KRABD4, KRCC1, KRT13, KRTAP8-1, KRTAP9-6, LARP1B, LARP6, LCE2A, LCE2B, LDHAL6B, LEF1, LEPROTL1, LGALSL, LHFPL6, LHX8, LIN52, LLGL2, LRP10, LRRC28, LRRC57, LRRC59, LRRC70, LRRTM1, LRRTM2, LSM4, LSM5, LY6K, LYRM7, LYSMD1, LYSMD3, LYZ, MAB21L1, MAGEH1, MANF, MARCKSL1, MATCAP2, MCHR2, MDM2, MDM4, MED11, MED31, METTL23, MGP, MITD1, MMP7, MMP8, MOK, MPI, MPPED1, MRGBP, MRPL18, MRPL52, MS4A2, MSR1, MTPAP, MTTP, MYCN, MYL12A, MYL3, NAA38, NADK, NAGK, NCAPD2, NCK1, NDUFB10, NDUFB5, NEDD8, NEIL1, NGDN, NKAIN3, NME6, NMRAL1, NNAT, NOL7, NOP10, NOX1, NOXO1, NPM1, NPM3, NRM, NTN4, NUCB2, NUCLEOLIN, NUP160, NUPR2, OAZ2, ODF2L, OLFM3, OPN3, OR4M2, ORC5, OTUD4, OTX2, OVCA2, OXT, P3H1, PACRGL, PAOX, PAQR4, PARG, PATE2, PBOV1, PCBP2, PCDHA2, PCGF2, PDC, PDCD1, PEX2, PFAS, PFN1, PGA3, PGA4, PIMREG, PITHD1, PITPNC1, PLA2G2E, PLN, PLPP2, PLTP, PMFBP1, PML, PMP22, POC1B, POC1B-GALNT4, POFUT3, POLE4, POLR1D, POLR1F, POP4, PPDPF, PPIE, PPIL4, PPP1R11, PPP1R14B, PPP1R14C, PPP1R17, PPP2CA, PPP2CB, PROCA1, PROK1, PRR15, PRR18, PRSS23, PRTG, PSMB2, PSMB7, PSMD6, PSMD7, PTMS, PTPMT1, PUF60, PVALB, RAB5C, RAB5IF, RAD51C, RALYL, RARS2, RASD1, RASL11A, RBBP6, RBL1, RBM14-RBM4, RBM17, RBM3, RBM4, RBMXL1, RCAN1, RCCD1, RELL1, RETSAT, RFESD, RFLNB, RGS13, RHOA, RIBC1, RIDA, RITA1, RNF130, RNF146, RNF182, RNFT1, RO60, ROR1, RPF1, RPL21, RPL36, RPL41, RPP14, RPP25, RPS12, RPS23, RPS27A, RRAS, RSRC1, RTN1, RTN4, RUMY1, RUMY2, RWDD3, SAFB, SALL1, SAP30L, SAT1, SAXO1, SCAMP1, SCGN, SCML2, SCRG1, SCRIB, SDC3, SDHAF3, SEC61A2, SEC61B, SELENOK, SELENOP, SEM1, SEMA4B, SENP1, SEPTIN4, SERAC1, SERF2, SERP1, SFMBT2, SFR1, SFT2D1, SGCZ, SGMS1, SGO2, SHKBP1, SHPK, SIAH2, SIMC1, SLBP, SLC10A7, SLC17A5, SLC22A16, SLC22A31, SLC25A21, SLC25A26, SLC25A27, SLC25A36, SLC28A1, SLC31A1, SLC35B1, SLC35B3, SLC35G1, SLC35G2, SLC43A3, SLC47A1, SLIRP, SMARCD2, SMCO4, SMIM15, SMIM19, SMIM20, SMIM7, SMPDL3B, SNAP23, SNAPC5, SNRPD3, SNRPE, SNRPG, SOHLH1, SP140L, SPAG8, SPATA22, SPATA31A1, SPATA31A3, SPATA31A5, SPATA31A6, SPATA31A7, SPCS1, SPIDR, SPINT2, SPMIP5, SPTLC1, SRP14, SRSF5, SRXN1, SS18L2, SSBP4, ST6GALNAC5, ST7, STARD6, STMP1, STOML2, STXBP6, SUMO1, SURF4, SYNGR1, TAF9, TAFA1, TANK, TATDN3, TAX1BP3, TBC1D8B, TBPL2, TCIM, TEX46, TFAP4, TFRC, TGIF2-RAB5IF, THAP1, THAP11, THPO, TIGAR, TIMM29, TJP2, TM4SF4, TMCO1, TMED10, TMEM126B, TMEM128, TMEM144, TMEM14A, TMEM220, TMEM230, TMEM233, TMEM25, TMEM256, TMEM68, TMEM70, TNFAIP2, TNFAIP8, TOB2, TOM1L1, TOMM5, TOR1A, TPD52L1, TRA2B, TRAPPC8, TRAT1, TRDMT1, TRIM16, TRIM17, TRIP13, TSLIG1, TSPAN3, TSSK1B, TTC31, TYW1B, UBA6, UBAP2L, UBE2C, UBE2D1, UBE2H, UBLCP1, UCN, UCP3, UFSP2, UGGT2, UGT1A1, UGT1A10, UGT1A6, UIMC1, UQCRC2, URM1, USP1, VCF2, VCPKMT, VPS35, WDR26, WDR36, WNT3A, YBX1, YBX3, ZBED5, ZC3H14, ZCCHC10, ZDHHC19, ZEB2, ZFP36L1, ZNF112, ZNF134, ZNF169, ZNF263, ZNF30, ZNF354A, ZNF397, ZNF44, ZNF528, ZNF562, ZNF695, ZNF766, ZNF843, ZNHIT3, ZSCAN16

Column: 41598_2020_73885_MOESM5_ESM.xlsx-DE_miRNA_Targets_99th_Charolais-Unnamed_1
Caption: Supplementary Information 5
Genes (1556): A4GNT, AADACL2, ABCC12, ABCC5, ABCD3, ABCE1, ABCG2, ABHD14A-ACY1, ABI1, ABITRAM, ABT1, ACADM, ACAT2, ACOT13, ACOT9, ACOX3, ACRV1, ACSL1, ACTL10, ACTMAP, ACY1, ACYP1, ACYP2, ADAM10, ADAM18, ADAMTSL5, ADCYAP1, ADGRE2, ADGRE3, ADI1, ADM5, ADPRS, ADRA1A, ADTRP, AFMID, AGFG2, AGPAT4, AGR2, AICDA, AIF1, AKAIN1, AKIP1, AKNAD1, AKR1E2, AKR7A3, ALB, ALDH1A3, ALDH3B1, ALG10, ALG10B, ALG13, ALOX5AP, ALPI, ALPK1, ALPL, AMZ1, ANKRD27, ANO4, ANTXR1, ANXA5, AP1S2, AP1S3, AP4M1, API5, APOA2, APOBEC2, APOO, AREG, ARF4, ARG2, ARHGDIA, ARK2C, ARL1, ARL14EPL, ARL15, ARL5A, ARL8A, ARL8B, ARMS2, ARPC5, ARPP21, ARR3, ARSK, ASB3, ASB4, ASB8, ASCC3, ASF1B, ASNSD1, ATG10, ATOH7, ATOSB, ATP23, ATP5F1E, ATP5IF1, ATP5PF, ATPAF2, ATRAID, ATRIP, AVPI1, B3GALT6, B3GNT6, BAALC, BARX2, BAZ1A, BCAR3, BCL2L10, BEND7, BET1, BFAR, BHLHE23, BICD1, BLNK, BLOC1S4, BMP1, BNC2, BNIP3, BOD1L2, BORCS7, BPIFA1, BRD9, BRINP1, BROX, BTBD10, BTF3L4, BTLA, BTNL9, BUB1B, C10orf53, C10orf71, C11orf65, C12orf43, C12orf75, C14orf119, C14orf180, C15orf40, C16orf86, C17orf58, C17orf78, C18orf32, C1GALT1C1, C1QTNF2, C1QTNF5, C2orf80, C3orf38, C4BPA, C4orf46, C4orf51, C5orf24, C6orf118, C7orf57, C8G, C8orf34, C8orf48, CA1, CA2, CABCOCO1, CACNG2, CADPS2, CALHM2, CALM1, CALM3, CALML3, CALR, CAMKMT, CAMTA1, CARTPT, CAV2, CAV3, CAVIN2, CBLL2, CBR4, CCDC110, CCDC122, CCDC125, CCDC137, CCDC138, CCDC149, CCDC167, CCDC183, CCDC190, CCDC30, CCDC34, CCDC38, CCDC47, CCDC66, CCDC82, CCDC90B, CCL13, CCL15, CCL22, CCL25, CCN6, CCNE2, CCNH, CCT3, CD151, CD160, CD177, CD300C, CD300LB, CD33, CD44, CD72, CD74, CDA, CDC16, CDC42EP1, CDH12, CDIN1, CDK2, CDKL1, CDKL3, CDKN2A, CEBPD, CENPU, CEP162, CEP57, CEP57L1, CEP76, CEP95, CEPT1, CERS4, CES1, CETN1, CETN3, CFAP126, CFAP20DC, CFAP221, CFAP68, CFAP96, CFC1, CFC1B, CFHR1, CFHR2, CFHR3, CFHR4, CFHR5, CGAS, CHCHD1, CHCHD7, CHGA, CHODL, CHRNE, CHTOP, CIMIP5, CIMIP6, CISD2, CITED4, CKAP2, CKS1B, CKS2, CLDN8, CLEC10A, CLEC12A, CLEC1B, CLEC7A, CLIC2, CLK3, CLRN1, CLTA, CMAS, CMTM8, CNN2, CNN3, CNOT7, CNPPD1, CNPY3, COA8, COL3A1, COL4A1, COL8A1, COMMD3, COMMD6, COMT, COPZ1, COQ2, COQ4, CORIN, CORO1B, COX11, COX14, COX20, COX4I1, CP, CPA6, CPLX4, CPNE6, CPO, CPQ, CRCP, CRCT1, CREBRF, CREBZF, CRHBP, CRIPT, CRLF3, CROT, CRYZ, CRYZL1, CSF2, CSNK1E, CSTB, CSTF1, CT55, CTAGE1, CTBP1, CTLA4, CTNNB1, CTRB1, CTSE, CTSL, CTTN, CTXN3, CUBN, CWF19L2, CXADR, CXCL17, CXCL8, CXCR6, CXXC5, CYB5B, CYB5D1, CYCS, CYP3A5, CYP3A7, CYYR1, DAAM1, DAOA, DAP, DAP3, DAZAP1, DCAF13, DCAKD, DCDC1, DCDC2, DCHS2, DCLRE1C, DCTN2, DCTN3, DDN, DDX39A, DDX59, DECR1, DEDD2, DEFB105A, DEFB105B, DEFB110, DELE1, DEPDC4, DEPP1, DESI1, DGKE, DHPS, DIAPH2, DIO2, DLK2, DLX5, DMRT3, DMRTC2, DNAAF10, DNAI3, DNAI4, DNAJC1, DNAJC19, DNAJC2, DNAJC24, DNAJC25, DNAJC5B, DNASE1L3, DPH3, DPH6, DPH7, DPP6, DPPA3, DPY19L3, DPYS, DPYSL4, DRAM2, DRC8, DSE, DSN1, DTNA, DUS4L, DUSP21, DUSP28, DUT, DYM, DYNC2H1, DYNC2LI1, DYNLT2B, EBF2, ECM2, EDF1, EEF1AKMT1, EEF1AKMT3, EEF1G, EGLN3, EIF1, EIF2A, EIF4A3, EIF5AL1, ELL3, ELOC, ELP3, EMG1, EMP3, ENDOU, ENDOV, ENO1, ENPP5, ENY2, EPGN, EPHA3, EPPIN, EPPIN-WFDC6, EPRS1, EPS8, ERCC8, ERG, ERLIN2, ERRFI1, ETFRF1, ETNK1, ETNPPL, EXT1, EXTL2, F11, F7, FAAP24, FABP1, FABP3, FABP4, FABP5, FAH, FAIM, FAM120AOS, FAM131C, FAM13A, FAM174B, FAM180A, FAM181B, FAM184A, FAM216A, FAM221A, FAM229B, FAM86B1, FAM86B2, FASTK, FBH1, FBXL15, FBXL22, FBXO4, FBXO40, FBXO48, FBXO7, FBXW7, FCN1, FCRL1, FDX2, FGA, FGB, FGD4, FGFR2, FGG, FILIP1L, FKBP11, FKBP3, FKBP7, FLT1, FMC1-LUC7L2, FMO3, FOXC2, FOXD1, FOXF2, FOXP2, FOXQ1, FPGT-TNNI3K, FRMD4A, FRZB, FSHB, FUCA2, FUNDC2, FXYD2, FXYD5, FXYD6-FXYD2, GABARAPL2, GABRA2, GABRP, GAGE1, GAGE10, GAGE12C, GAGE12D, GAGE12E, GAGE12F, GAGE12G, GAGE12H, GAGE12I, GAGE12J, GAGE13, GAGE2A, GAGE2C, GAGE2E, GALE, GALK2, GALNTL6, GBE1, GBP6, GCA, GCHFR, GCSAML, GDF10, GEMIN7, GFM2, GGACT, GGCT, GGPS1, GHITM, GIMAP2, GIMAP4, GIMAP6, GLIPR1L2, GLIPR2, GLMN, GLMP, GLOD4, GLRB, GLYAT, GMDS, GNG5, GNGT1, GNPTG, GOLT1B, GORAB, GORASP1, GOT2, GPATCH2L, GPBP1, GPR150, GPR6, GPR75-ASB3, GPX8, GRK4, GSTA3, GSTA4, GSTM2, GTF2A1L, GTF2H4, GTF2H5, GTSF1, GUSB, H1-10, H1-2, H1-3, H1-4, H1-5, H1-6, H2AC1, H2AC12, H2AC13, H2AC14, H2AC15, H2AC16, H2AC17, H2AC18, H2AC19, H2AC25, H2AC4, H2AC7, H2AC8, H2AZ2, H2BC1, H2BC13, H2BC14, H2BC15, H2BC18, H2BC26, H2BC3, H2BC9, H3-4, H3C1, H3C14, H3C2, H3C4, H3C6, H3C7, H4C14, H4C15, HAGHL, HAUS1, HAUS2, HBD, HBP1, HCK, HDAC3, HDAC8, HDDC2, HDHD3, HDIP1, HEATR1, HEBP1, HES1, HES6, HEY1, HFE, HGF, HIBADH, HINT1, HIRIP3, HLA-A, HMGCLL1, HMGN3, HNMT, HOATZ, HORMAD1, HOXB3, HOXB6, HOXC10, HPGDS, HPRT1, HSBP1, HSD11B1L, HSD17B11, HSD17B12, HSD17B3, HSD3B7, HSPBP1, HTR5A, HYPK, IAH1, ICA1L, ID4, IDNK, IER3IP1, IFI16, IFIH1, IFNA10, IFNA21, IFNA4, IFNG, IFNL2, IFT43, IFT56, IFT57, IFT88, IGFBP3, IL11RA, IL12A, IL12RB2, IL20, IL5, IMMT, INHBB, INHBE, INTS8, IP6K2, IQCB1, IQCF6, IQCH, IQCK, IQGAP3, IQUB, IRAG2, IRF5, IRX5, ISCA2, ISCU, ITGB3BP, KARS1, KASH5, KBTBD3, KCNC3, KCNE3, KCNG1, KCNJ13, KCNK7, KCTD1, KCTD2, KHK, KIAA1328, KIF13A, KIF7, KLC1, KLF17, KLF2, KLF3, KLHDC2, KLHDC9, KLHL5, KLK13, KLRC4, KLRF1, KNG1, KNL1, KNSTRN, KPRP, KRABD4, KREMEN1, KRT13, KRT27, KRTAP4-6, KRTAP8-1, LACTB, LAMP5, LAMTOR1, LARGE2, LAT, LAT2, LCE1A, LCLAT1, LCMT2, LDHA, LDHC, LDLRAD2, LEF1, LGALS9C, LHFPL5, LHFPL6, LIAS, LIM2, LIMS1, LIPT1, LIPT2, LLPH, LMBRD1, LMNA, LMO1, LNP1, LNPK, LPAR2, LPAR6, LRMDA, LRP10, LRP11, LRR1, LRRC18, LRRC25, LRRC27, LRRC28, LRRC37A3, LRRC38, LRRC42, LRRIQ4, LRRTM1, LRRTM2, LRTOMT, LSM14B, LSM5, LTN1, LUC7L2, LXN, LY6K, LYL1, LYN, LYNX1, LYPD4, LYRM7, LYSET, MACIR, MAF, MANBAL, MANF, MAP3K8, MAP4, MARCHF3, MARCKSL1, MATCAP1, MATN4, MBIP, MCF2L2, MCOLN3, MCPH1, MED10, MED15, MED17, MED27, MED30, MED31, MED4, METTL15, METTL21A, METTL22, MFAP4, MGP, MICB, MICU2, MIEF2, MINDY3, MLIP, MMP19, MORC1, MOSMO, MPC2, MPIG6B, MPPE1, MRM3, MROH9, MRPL1, MRPL3, MRPL39, MRPL4, MRPL42, MRPL49, MRPL51, MRPL52, MRPS16, MRPS17, MRPS23, MRPS26, MRPS31, MS4A7, MSRB2, MSTO1, MT-ATP8, MT3, MTCH1, MTFR1L, MTHFS, MTOR, MUC12, MUTYH, MYCN, MYH7B, MYL3, MYO1C, MYOF, MZT1, N4BP2L2, NAA38, NAALAD2, NAALADL1, NADK2, NAF1, NAXE, NBN, NBPF14, NCLN, NCOA7, NDUFA3, NDUFAB1, NDUFAF3, NDUFAF6, NDUFB10, NDUFB4, NDUFC2, NDUFS3, NDUFS7, NECAB1, NEDD8, NEMF, NEUROD6, NF2, NFATC1, NFIL3, NFX1, NGF, NGFR, NGLY1, NID2, NIPSNAP3B, NKAIN3, NKX3-2, NKX6-1, NKX6-3, NME1, NME6, NMRAL1, NMRK1, NNAT, NOA1, NOC3L, NOG, NOL3, NOP10, NOTO, NPAS3, NPHP4, NPY2R, NR0B1, NR2F6, NRARP, NRAS, NRG1, NRSN1, NSL1, NSMCE3, NSMCE4A, NSUN3, NTN4, NUDCD2, NUDT17, NUF2, NUP133, NUP160, NUPR1, OARD1, OAS2, OASL, OAZ2, OCEL1, OCSTAMP, OLFML3, OLR1, OPN3, OPRM1, OPTC, OR11A1, OR12D3, OR2T29, OR2T34, OR2T5, ORAI3, ORC5, ORC6, ORM1, ORMDL1, OST4, OTX2, OVCA2, OXT, P2RX4, P2RX6, P2RY12, P3H2, PACC1, PAGE1, PAIP2, PAK1, PALS1, PANK2, PAOX, PARD3, PARD6A, PARP8, PAX1, PAX3, PAX9, PCBD1, PCGF3, PCGF6, PCK1, PCLAF, PCLO, PCMTD1, PCNA, PCNX4, PCP4L1, PDCD5, PDGFA, PDHA2, PDZD11, PENK, PEX11A, PEX13, PFAS, PFDN4, PFN2, PGA3, PGA4, PGAP3, PGBD4, PHACTR2, PHB2, PHF20L1, PHF5A, PHTF2, PIBF1, PIGG, PIGN, PIGP, PIGV, PIGY, PITX2, PKIA, PKLR, PKNOX1, PLA2G12A, PLCZ1, PLEKHA7, PLEKHF2, PLEKHS1, PLGRKT, PLN, PLPP4, PLPP5, PLPPR5, PLXNB3, PMAIP1, PMP22, PMPCB, PNMT, PNOC, POC5, POF1B, POLE4, POLR1D, POLR2J, POLR2J2, POLR3GL, POMP, PON3, POP7, POU2F1, POU5F1B, PPAT, PPHLN1, PPIE, PPIL3, PPIL4, PPIL6, PPM1B, PPM1D, PPM1M, PPP1CC, PPP1R11, PPP1R14D, PPP2CA, PPP2CB, PPP4R2, PPRC1, PRAMEF8, PRCD, PRDX4, PRELID2, PRIMPOL, PRKAA1, PRR15L, PRR27, PRRC2C, PRSS23, PRSS50, PRSS57, PRSS58, PSENEN, PSMA1, PSMA2, PSMA5, PSMB2, PSMB8, PSMB9, PSMC3IP, PSMD5, PSMD8, PSMD9, PSORS1C2, PSTK, PTBP2, PTK2B, PTMS, PTPMT1, PTPN22, PTPRC, PTPRK, PXDC1, PYM1, PYURF, QDPR, RAB40A, RAB43, RAB4B, RABEPK, RABL3, RACGAP1, RAD51B, RAD51C, RADX, RAET1E, RANBP3, RASGRP2, RASL11A, RAX, RBBP7, RBIS, RBM43, RBM44, RBM48, RBM6, RBM7, RBMXL1, RBX1, RCAN1, RCAN3, RCCD1, RD3L, REG1B, REG3A, REG4, RETSAT, REXO2, RFPL4B, RFX6, RFXAP, RGPD5, RGR, RGS21, RHBDL2, RHEB, RHOA, RHOF, RIBC1, RIC3, RIDA, RINT1, RIT1, RITA1, RMI2, RNF146, RNF166, RNF181, RNF183, RNF207, RNF24, RNF39, RNF41, RNF44, RNF7, ROMO1, RP9, RPAIN, RPF1, RPGR, RPL10L, RPL11, RPL17-C18orf32, RPL18A, RPL21, RPL22, RPL24, RPL27A, RPL28, RPL32, RPL37, RPL5, RPL9, RPP38, RPRD1A, RPS13, RPS27A, RPS28, RPS6KC1, RPS8, RRAS, RRAS2, RSRP1, RUMY1, RXRB, S100A2, SALL1, SAXO1, SAYSD1, SCLT1, SCML2, SCP2, SCRG1, SCX, SCYL1, SDC1, SDC2, SDHAF1, SDR16C5, SDR9C7, SEC14L4, SEC61B, SELENOF, SELENOK, SELENOS, SEM1, SEMA3D, SEMA6D, SENP1, SEPTIN10, SERF1A, SERF1B, SERF2, SERHL2, SERPINA1, SERPINB2, SETD7, SFR1, SFT2D2, SFTPB, SGCA, SGO1, SH3BGRL, SH3TC2, SH3YL1, SHKBP1, SHMT1, SHOC1, SIAH1, SIMC1, SIN3A, SINHCAF, SIRPB2, SIT1, SKA2, SKP1, SLC10A7, SLC17A4, SLC17A5, SLC22A16, SLC22A2, SLC22A31, SLC22A4, SLC22A9, SLC25A16, SLC25A24, SLC25A26, SLC25A27, SLC25A3, SLC25A37, SLC25A48, SLC33A2, SLC35A3, SLC35B3, SLC35G2, SLC38A6, SLC39A12, SLC39A6, SLC43A3, SLC48A1, SLC4A9, SLC66A3, SLC6A6, SLC9A2, SMAD2, SMAGP, SMG8, SMIM15, SMIM19, SMIM20, SMIM21, SMIM7, SMIM8, SMKR1, SMLR1, SMPX, SMR3A, SMYD3, SNAP23, SNN, SNRPD1, SNRPG, SNW1, SNX4, SNX5, SNX7, SNX8, SOD2, SON, SOX17, SOX7, SOX9, SPAG11A, SPAG11B, SPAG17, SPATA31G1, SPDL1, SPIC, SPINT4, SPMAP1, SPMIP5, SPTSSA, SPX, SQSTM1, SRFBP1, SRP19, SRPX, SRSF3, SRXN1, SS18L2, SSH2, ST20-MTHFS, ST6GAL2, ST8SIA4, STARD3, STIL, STMP1, STON1-GTF2A1L, STON2, STXBP6, STYX, SUB1, SULT6B1, SUMO1, SUMO2, SUMO3, SUPT4H1, SUSD4, SVBP, SYCE1L, SYCP3, SYNGR1, SYS1, TAF6, TAGAP, TANGO2, TARS2, TAS2R14, TAX1BP3, TBC1D32, TBP, TBXA2R, TCAIM, TCF24, TCTN2, TDP1, TDRKH, TESMIN, TEX10, TEX30, TFAM, TFF3, TFPI, TFRC, THAP1, THAP10, THEM4, THOC3, THPO, THTPA, THUMPD2, TIGAR, TIGD7, TIMM21, TIMM29, TIMM8B, TIPE2, TJP2, TLCD1, TLE6, TLL1, TLR10, TLR2, TM2D2, TM4SF18, TMA7, TMED5, TMEM101, TMEM119, TMEM120B, TMEM128, TMEM138, TMEM167A, TMEM167B, TMEM177, TMEM196, TMEM203, TMEM219, TMEM220, TMEM236, TMEM25, TMEM254, TMEM35B, TMEM38B, TMEM42, TMEM52B, TMEM53, TMEM70, TMEM80, TMEM87A, TMEM97, TMEM9B, TMF1, TMSB4X, TMUB2, TNFAIP6, TNFAIP8, TNFRSF14, TNFSF14, TNIP1, TOMM5, TOMM7, TOMM70, TOP2B, TOR1A, TP53AIP1, TPGS2, TPRKB, TPTE, TRAPPC2, TRAPPC3L, TRAT1, TRDMT1, TRIAP1, TRIM17, TRIM31, TRIP13, TRMT10A, TRMT10C, TRMT61B, TRMT9B, TSC22D3, TSEN34, TSLIG3B, TSPAN11, TSPAN13, TSPYL1, TSR2, TSSK1B, TTC23L, TTC29, TTC32, TTC39A, TTC6, TTI1, TTPA, TUBB3, TUBGCP5, TUT4, TUT7, TVP23C, TXNDC12, TXNDC16, TXNL4A, TYMS, TYW5, UBA2, UBE2A, UBE2C, UBE2D1, UBE2G1, UBE2H, UBE2I, UBR2, UCHL1, UCKL1, UCN, UCN2, UCP3, UFD1, UFSP1, UFSP2, UGT2B28, UNC93B1, UPB1, UQCC5, UQCR11, UQCRC2, URM1, UROS, USF1, USP25, USP40, USP47, USP48, UTP14C, UTP6, UTY, UXS1, VAX1, VCF2, VMA21, VMO1, VPS26A, VPS29, VTA1, VTN, VWA5A, WDR35, WWOX, XIRP2, XRN2, XTBD1, YAF2, YBX1, YBX2, YDJC, YES1, YIPF5, YWHAB, ZBTB11, ZBTB35, ZBTB44, ZC3H11D, ZC3H14, ZCCHC8, ZCWPW2, ZDHHC1, ZDHHC7, ZFAND1, ZFP1, ZFP14, ZFP41, ZFP90, ZMAT2, ZMAT5, ZMYM5, ZNF134, ZNF140, ZNF146, ZNF169, ZNF174, ZNF182, ZNF222, ZNF229, ZNF232, ZNF235, ZNF248, ZNF256, ZNF260, ZNF268, ZNF277, ZNF280D, ZNF283, ZNF30, ZNF302, ZNF326, ZNF34, ZNF354A, ZNF365, ZNF382, ZNF396, ZNF404, ZNF417, ZNF438, ZNF440, ZNF45, ZNF467, ZNF480, ZNF485, ZNF488, ZNF510, ZNF514, ZNF526, ZNF528, ZNF540, ZNF546, ZNF548, ZNF566, ZNF568, ZNF573, ZNF585B, ZNF587B, ZNF594, ZNF599, ZNF615, ZNF616, ZNF695, ZNF706, ZNF763, ZNF766, ZNF771, ZNF776, ZNF780A, ZNF782, ZNF789, ZNF816, ZNF843, ZNF860, ZNF879, ZNHIT1, ZNHIT3, ZNRD2, ZSCAN29, ZSWIM1
